Source: Rummagene, which extracts columns of genes from supplementary tables. Genes are given as human symbols even where the study used another organism, and not in the table's order.

Genes (40): ABCB6, ACSS1, ADH4, ADORA2B, ALDH3A1, ALDH3A2, CACNA1H, CBFA2T3, CHPF, CHPF2, CLDN9, COPB2, CYB5A, GAPDHS, GCLC, GOT1, GPD1, GYS1, HDLBP, KIF20A, MIF, NCOR1, NDST3, NT5E, NUP210, NUP62, NUP85, PAM, PDHA1, PDK3, PGAM4, POM121C, PPARGC1A, PPIA, QSOX1, RRAGD, SDC2, SRD5A3, TKTL1, UGP2
Column: 41419_2024_6921_MOESM1_ESM.pdf-1-SLC2A3

Genes (37): ADH1A, ANGPTL4, BPNT1, CAPN5, CHST6, COL5A1, DLAT, EXT1, FAM162A, G6PD, GFPT1, GNPDA1, GPR87, HS2ST1, ISG20, KIF2A, LDHA, LDHAL6B, MDH1, MPC1, PGAM2, PGM2, PGP, PKM, PLOD2, PPARA, PPFIA4, PRKAG2, RANBP2, SEC13, TFF3, TGFA, TPI1, TPR, TXN, VCAN, VEGFA
Column: 41419_2024_6921_MOESM1_ESM.pdf-1-PKP2

Genes (40): ADPGK, AK3, ALG1, CHST2, COG2, DLD, ENO1, ENO3, ENO4, FBP1, G6PC2, GALK2, GALM, GAPDH, GCK, GMPPA, GPC1, GPC3, GPC4, HDAC4, HS6ST2, IL13RA1, ME1, NDC1, NUP43, NUP98, P2RX7, PCK2, PGK2, PKLR, PPP2R1A, PPP2R5D, PRKAA1, PRKAA2, PRKAG1, RPE, SDHC, SPAG4, VLDLR, XYLT2
Column: 41419_2024_6921_MOESM1_ESM.pdf-1-GNPDA2

Genes (40): AAAS, ACTN3, ADH7, AGL, ALDOB, B3GAT3, B4GALT1, B4GALT2, BIK, DEPDC1, FKBP4, GLCE, GMPPB, GOT2, HAX1, HOMER1, IDUA, LCT, MED24, MLXIPL, MXI1, NUP50, PDHA2, PFKFB1, PFKFB4, PGAM1, PGM1, PPP2CA, PRPS1, PRXL2C, RBCK1, SLC25A13, SLC2A1, SLC2A2, SLC35A3, STAT3, TALDO1, TREX1, ZBTB20, ZBTB7A
Column: 41419_2024_6921_MOESM1_ESM.pdf-1-PRKACA

Genes (40): ADH6, AGRN, AK4, ALDH9A1, ARNT, CASP6, CDK1, CENPA, CHST1, CLDN3, CLN6, CTH, CXCR4, DCN, EGLN3, ENO2, ENTPD5, GALK1, GCKR, HIF1A, HK3, HMMR, IGF1, JMJD8, KDELR3, MPI, NUP107, NUP133, OGDH, OGT, PFKL, PGK1, POLR3K, PRKAG3, PSMC4, PYGB, PYGL, SEH1L, STMN1, TIGAR
Column: 41419_2024_6921_MOESM1_ESM.pdf-1-GYS2

Genes (32): ADH1B, AKR1A1, ALDH2, ARTN, CHST12, DHTKD1, ECD, EXT2, FBP2, GLRX, GNE, HK1, INSR, LDHC, MDH2, MPC2, MYOG, NANP, NUP153, NUP205, NUP214, NUP42, PCK1, PDHB, PFKM, PHKA2, PPP2CB, PRKACB, SAP30, SOD1, STC2, TPST1
Column: 41419_2024_6921_MOESM1_ESM.pdf-1-PLOD1

Genes (18): ALDH7A1, AURKA, B3GALT6, B3GAT1, GAL3ST1, GALE, HSPA5, LDHB, ME2, MERTK, NSDHL, P4HA1, PC, PFKFB3, PRKACG, RAE1, SLC25A10, SLC2A5
Column: 41419_2024_6921_MOESM1_ESM.pdf-2-MET

Genes (18): ADH5, ALDH1B1, ALDOA, CHST4, DPYSL4, G6PC1, HTR2A, IDH1, INS, LHX9, NUP160, NUP188, NUP35, NUP37, PGM2L1, POM121, SLC16A3, ZNF292
Column: 41419_2024_6921_MOESM1_ESM.pdf-2-STC1

Genes (18): ALDH1A3, ALDH3B1, ALDH3B2, ANG, B3GNT3, B4GALT4, CITED2, DDIT4, DSC2, EGFR, GFUS, GUSB, IRS2, MIOX, NUP88, OGDHL, P4HA2, SOX9
Column: 41419_2024_6921_MOESM1_ESM.pdf-2-RARS

Genes (18): ACSS2, ADH1C, ARPP19, BPGM, CD44, ELF3, FUT8, HK2, IGFBP3, NDUFV3, NUP54, NUP58, PFKFB2, PMM2, PPP2R1B, SDC1, SDC3, SLC2A4
Column: 41419_2024_6921_MOESM1_ESM.pdf-2-PFKP

Genes (18): ALDOC, ANKZF1, B4GALT7, EFNA3, EIF6, ERO1A, ESRRB, GPI, HKDC1, IER3, LDHAL6A, LHPP, NASP, NUP155, NUP93, PAXIP1, TGFBI, TPBG
Column: 41419_2024_6921_MOESM1_ESM.pdf-2-SLC37A4

Genes (38): ADAM8, ADAMDEC1, CLDN15, CXCL13, FERMT3, FMNL2, GLDC, GPR68, HNF4G, HTATIP2, HTRA1, IARS1, IL13RA2, JMJD6, KANK1, LAT, LTBP1, MTFR2, NPEPL1, P2RY2, P4HA3, PGAM2, PLOD1, POP1, PUM3, RASA3, RCL1, RIPK2, RPTOR, RRM2, RTTN, SEC14L2, SEMA3C, SPHK1, TSPAN13, TUBGCP2, UBE2C, UHRF2
Column: 41419_2024_6921_MOESM1_ESM.pdf-3-Genes

Genes (41): AHR, ARHGAP11B, ARHGEF35, ARHGEF5, AURKA, AVL9, CDCP1, CENPE, CKLF, DCBLD1, FBXO5, GSDME, HGF, HK3, KIF18B, LMNB1, MARCO, MCM4, MOCOS, MRGBP, MTBP, MTHFD2, NCAPH, NVL, OR2A7, OSGIN2, PDGFC, PLCB3, PLK4, RAD54L, SKA3, SPC24, STIP1, TMEM164, TNFSF4, TRIM65, UBA6, UHRF1, VLDLR, WNK4, XPO5
Column: 41419_2024_6921_MOESM1_ESM.pdf-4-B3GNT5

Genes (39): ALYREF, BORA, BRI3BP, BUB1, CCNA2, CCNF, CCR5, CD80, CDCA5, CENPO, CENPP, CKAP2L, CLSPN, EFNA5, GPR174, IGFBP2, IQGAP3, JAK2, LRFN4, MAD2L1, MAST2, MKI67, MTHFD1L, NSMAF, NT5E, NTNG2, PKMYT1, PLK1, POLD1, RACGAP1, RAN, SRPX2, SRSF2, TMEM184A, TNIP2, TXNDC17, UBE2O, WDFY2, YWHAG
Column: 41419_2024_6921_MOESM1_ESM.pdf-5-APBA2

Paper: PMC11343739
